Paper: PMC10588020 (part 1 of 4)
Source: Rummagene, which extracts columns of genes from supplementary tables. Genes are given as human symbols even where the study used another organism, and not in the table's order.

Column: 13059_2023_3080_MOESM2_ESM.xlsx-Table_S1-Unnamed_3
Caption: We advanced the Visium Spatial Gene Expression assay for FFPE tissues [4**2**]  Additional file 2: Table S1. Spatial transcriptomics genes. The human (16,688) and SARS-CoV-2 (10) gene transcripts targeted in the study
Genes (33): ATCAY, PRDM7, CSN1S1, KRT2, DEFB131A, CCDC27, SLC25A48, HNRNPCL3, SLC13A1, OR5T2, BPIFB3, GSTT4, ZP4, BPIFA3, LCE3C, OTOG, SPANXN1, FGF6, PDCL2, KRT76, LECT2, FOXR1, AKR1C4, DEFB127, BPIFB6, TUBA3C, WFDC6, CABP2, SLC6A2, LGALS13, ARSH, TEX53, TEX36

Column: 13059_2023_3080_MOESM10_ESM.xlsx-cluster1-Unnamed_1
Caption: the five deconvolution-based clusters with the highest proportion of SARS-CoV-2 viral spots (Additional file **10**)  Additional file 10: Table S10. Colocalization analysis results of COVID-19 sections within ST clusters. Differentially expressed genes in SARS-CoV-2+ vs. SARS-CoV-2- spots within ST clusters across COVID-19 sections. Differential expression analysis between SARS-CoV-2+ and SARS-CoV-2- spots within ST clusters across COVID-19 sections overall used Wilcoxon rank sum test and DESeq2 negative binomial distribution tests, p-value < 0.05
Genes (1570): PCOLCE2, EPS15, TTC39C, MCM7, ZRANB2, BTG2, HMG20B, GPC4, SLC4A1, ITSN2, AFF1, TXN2, TSC2, ZNF281, SHMT2, TMEM106A, WDR1, CXCL9, CSTB, ATP2A2, PDLIM3, MKNK1, MAP4, SNAI2, BAX, MED15, ADD1, SH3BGRL, SDCCAG8, LSM8, CERT1, PTPRE, EHD2, BAZ1B, CPNE1, TIMP2, UBXN6, WFDC2, TBC1D22A, ASCC2, GRN, CCR1, ZNF692, COG4, VCP, ID3, HDAC7, RBM25, NANS, TIGAR, LY6E, NARS1, PFDN6, DENND4B, VWF, CYSTM1, ARID4A, CIAO2A, ISG15, BACC1, MACF1, SPP1, SEMA4D, COG7, CDK5RAP2, H1-5, URM1, MNDA, CAMK2D, ENGASE, ACSL1, HLA-DPA1, RAB43, ITGAL, PTPN6, PNN, CLN3, CCDC93, AQP1, CLEC3B, SRPK1, SCGB1A1, SPI1, RARRES2, ITPKC, AQP3, AP1G2, HEXD, SERINC1, ANKRD11, POLR2H, LGMN, TRAPPC1, SS18L1, CTC1, ALDH1A3, NOSIP, TSC22D3, PICK1, GIGYF2, IER3, EFHD2, STAT1, HAGH, PIK3CD, S100A11, PLD3, PPP3R1, CCT3, RASSF2, PHC3, TET2, INO80B, CBX5, CYTH4, RSL1D1, GSTK1, ECSCR, RBX1, FASN, KMT2B, DNPH1, CLEC4A, CRTC3, DDX5, CHI3L1, SETDB1, EMD, ANKRD17, MARCKS, LPGAT1, ORMDL1, PLEKHB2, WBP2, CLK3, ZNF276, TBC1D5, CSNK2B, TAB2, HILPDA, METTL17, FH, PLK3, KLHDC2, GPATCH2, UTP3, QTRT1, GLUL, LTA, STK3, LAMA4, NAGA, NELFE, MTHFD1, PPP1R14A, CDC25B, CCL7, UBA3, SRSF2, BRD4, NCOR1, SAMHD1, LEPROTL1, SH3BP2, PRKCD, ACSF3, CLINT1, EML3, TM9SF4, WDR27, MCM3, PRPF8, STOM, FCGRT, ZKSCAN1, SDR39U1, CFLAR, CSF2RB, EID1, MED17, CAV1, IFI44, LAMP3, PSMA5, THBS3, DENND3, SEPTIN1, MAN2C1, NCF2, TRABD, C19orf33, APEH, MED10, EIF4A2, GRHPR, DKK3, DPT, SETD5, MAPKAPK2, SNRPA, RNF10, PDGFRA, SPEN, PRKDC, ACOT7, IFI30, COTL1, CEP192, LIF, XPNPEP1, ATP5ME, HRH2, NCOR2, CYBB, DUSP1, MAFG, PCK2, SLAMF8, ZDHHC8, ACOX3, SQSTM1, RBM5, MKI67, SDF2L1, NPL, METTL3, AIF1, MARCO, ATF7, PFKFB3, INTS11, ARHGAP25, HNRNPD, GMPS, PSMB10, MAPK1, SDR16C5, NLRC5, ORMDL3, STING1, ENPP4, IGFLR1, LAT, GCN1, SLU7, SYNRG, NUSAP1, EOGT, GIMAP7, COMMD3, STK39, PDCD6IP, BIRC3, MCAM, DCUN1D3, HECTD1, STX8, FLOT1, ITGAX, RNASET2, SREBF2, KLHL42, SUGP2, WWOX, IL2RA, MFAP3, ICAM1, NDEL1, MLLT6, ZC3HAV1, ALDH2, RENBP, TRIM14, DNAJC17, PHRF1, CNBP, ARHGEF1, SELENOP, BAG6, MRE11, OLAH, XPO1, INVS, CLCN7, MYL9, CAPN2, CPPED1, CHD4, RAB10, SEC24C, PFKL, VPS45, ARAP1, EHBP1L1, PITRM1, SAMM50, FGF7, MT1G, MAST3, CEP128, CHCHD7, RACK1, MICAL3, REXO1, P4HB, TMEM50A, TNRC6B, PSTPIP2, SMIM15, AP5B1, SCFD1, INMT, RNF31, USF1, DDX3X, KLC1, CAMKMT, CMTM6, WDR75, ZNF394, CD247, TPM2, TCEAL8, HDAC8, NPEPL1, STX16, LAMP2, BPTF, MAPK14, TXLNA, POLA2, HSP90AA1, DPH7, FOXP1, ACAP2, CTSE, HSPA9, VPS53, GZMA, SFTA2, PPIB, RBM38, PRCP, CDYL2, ZNF544, VARS1, COL6A1, CHMP2B, IKBIP, LGALS8, WDR81, CXCL3, OLFML3, MMADHC, ARMH3, CEBPD, ROCK1, GFM2, STAT6, MYO1F, VPS16, HMBS, SLAMF7, FANCD2, ACKR1, ADPGK, C18orf32, PLSCR3, TNKS, ALG5, NRAS, CLK1, MSR1, ZFYVE26, PHPT1, YPEL5, CCNL1, BLTP3A, MED6, C3, NAA20, CST3, MRC2, NDUFAB1, RAB1A, REL, RAPGEF6, TNFRSF4, ESAM, BHLHE40, GZMB, RRM2, PPP2R3C, LTB, PRPSAP2, SEPTIN2, PSMD6, XPO6, RCC1L, CYP27B1, SLAMF1, PSMD13, CENPT, USP34, TXNL4A, NUFIP2, ITCH, TELO2, NOL7, ANXA2, LAMA2, HYAL2, TPP1, ATP6V1D, FLT3LG, SMARCAD1, EIF3B, DIDO1, HLA-DOA, DMAP1, CD163, HLA-DRB5, PRDM1, LBH, LRRC40, NUB1, CDV3, TAP1, OSM, KMT2E, ADM, HLA-DMB, IFI44L, SF3B3, UBXN4, CHD2, SEPTIN8, HMGB1, NIN, VEGFA, EMP2, JUNB, SDC1, ENTPD4, ELOVL5, ALOX5, NDUFA10, DHDDS, SNX20, USP14, ATP11B, KIF5B, G6PD, HSPA4, IFIT3, CWF19L1, AFAP1, FOLR1, COL6A2, DYNC1LI1, CLEC7A, NKX2-1, RPAP2, LIMK2, CKB, VPS13C, ACADVL, EIF1, ERGIC1, TNPO3, MYL12A, ABHD12, CDH1, MTA1, COQ9, BTAF1, SLC5A3, MCTP1, ADAMTS9, USP32, TBC1D15, LAMP1, GTPBP2, ETHE1, ACP5, C7, PLEKHA7, PYCARD, BTNL9, FYB1, RIOK3, PI15, ZNF106, RAB24, POGLUT1, ANXA7, ZNF267, FBXW7, PECAM1, CERK, TYK2, RRAGA, UQCR11, BCL2L11, SH3TC1, CDC6, SSR2, ERCC3, CCDC71L, TXNL1, MKRN2, ANXA6, VPS35, ARPC1B, NCKAP1, ECPAS, ATP6V1A, STX4, TPX2, CLASRP, ARMH1, SRSF7, PDPN, RGCC, PET100, SNX10, NOP2, GLRX, CENPX, CAVIN1, ZNF195, HIF1A, NMT1, LSM14A, SMG6, DUSP2, APBB3, CUL9, ARHGEF10L, TSPAN4, TCF4, ADA2, PTK7, C1QC, YARS1, OAZ1, CCDC61, TRAF1, GATAD1, MFGE8, SOD2, MZB1, CIRBP, H2AC13, GBP5, SLIRP, TSPO, MAFB, FPR3, IRF1, RIPOR2, MMP14, BCAP31, AFF4, SLC16A3, NSD2, C1QA, MOB3C, ATP1B1, CD69, HNRNPU, SLC38A2, PRKRIP1, BRD1, IFI27, SPPL2A, SH3GLB1, CD3E, SKIC2, EVL, RBM12, PPM1D, BMP2K, CDK6, SFPQ, PSTPIP1, ESD, DENND2D, SLC11A1, FGR, TMEM219, RNF213, BCS1L, NME1, TMED5, ABRACL, ANKHD1, GBP1, COMMD10, HLA-E, TRA2A, ROMO1, ARCN1, SLC40A1, PHKG2, PSMA2, LAPTM5, KPNB1, PPP6R2, DHX8, NXF1, LCP1, TEX264, LY6G5B, SFTPB, ARPC4, CTTN, PFDN1, SERPINE1, UNC13D, EIF4A3, CLIC3, MYO1G, TECPR1, MAN2B1, AHI1, GPS1, GSK3B, SNAPC3, PGRMC2, ZNF512B, SLC1A3, SNX13, ABCA3, JMJD6, CCL18, PSMA1, GSTP1, AKAP17A, PHF11, DHRS3, GOLGA1, NPHP3, HCFC1, EIF4G2, ACAP1, C5AR1, DAZAP1, FKBP5, ATP13A1, MBOAT7, DNAJA2, AKAP9, MKLN1, SELL, BLVRA, PDGFRB, TMEM165, HK1, FXYD3, CHMP1B, COX6C, PCED1A, STRADA, UBR2, XRN1, GTF2A1, FCGR2B, H2AC11, TREM2, MXRA8, PDCD5, MXD1, SAFB, DUSP22, KDM2A, POLDIP3, SYMPK, LXN, NICOL1, CCL14, NBDY, F13A1, OXA1L, SLC39A14, SMAP2, LUC7L2, RGS19, UBR1, RGS1, VPS4A, RRM1, TCF21, BACH1, KCTD10, MED28, GFM1, SIRPG, MIF, MFAP4, SFTPC, H2AZ2, CCNK, ZEB2, DMXL2, IRF7, KCTD17, EEF2, ZNF335, IFFO1, H1-10, SPG7, ATP6V0A1, ZC3H15, STK17B, AP2M1, ST6GALNAC6, SUCLG1, CTSH, ITGB2, TAP2, ARFGAP1, SERP1, RBM42, HCFC1R1, PCOLCE, S100A14, NOP56, SP100, RHOG, TCIRG1, CENPN, ACLY, LRBA, IRF4, CFH, SUN2, JAK1, SFSWAP, NDUFS2, ANKRD13D, DDX3Y, LRP8, DYNLL2, THBS2, APOE, LCP2, SELENOH, GMPPB, CD86, CD14, CXCL10, LYZ, C1orf162, TPM1, FIBP, UBLCP1, ZNF586, HLA-DMA, FGD3, AP3D1, UBE2Z, ADAM9, TAF15, RILPL2, NUP107, TRMU, CXCL11, PABIR2, CBLB, BSG, FASTKD4, SETX, RFX5, ANKRD44, KCTD12, CYLD, CD84, WASHC4, LPCAT1, CHMP4A, XBP1, VPS29, MXRA7, PDSS1, SFT2D2, SEC22B, CCDC102B, CAD, MCM5, ZNF514, UBE2D2, BNIP2, ACBD6, GGNBP2, PCLAF, CELF1, TMEM140, ITGB6, KMT2C, GBGT1, LCK, MYH9, LPP, COX5B, PRDX6, ELMO2, PABPC1L, CD96, BCAP29, TMBIM4, VPS8, NDUFB5, H2BC15, PAPSS2, PRPF6, POLR2L, BRD3, TOMM6, STK38, PLTP, LGALS3BP, AHR, TCEAL9, DNAJC10, NAPRT, FBXO9, CARD9, SRP54, REXO2, CCL21, PPP1CB, INPP4A, CFB, CRKL, MLPH, SRRT, ANKRD13A, OAS3, DPM1, FKBP15, TIMP1, CBLN3, INTS8, MAF, RAB8B, S100A4, RNF149, MECP2, NDUFV1, POLR1D, TRAF3IP3, EVI2A, PCMTD1, TYROBP, YTHDF1, TNXB, TBC1D2B, GLS, SRP72, ABCA7, SF3A1, AKIRIN1, BAZ2A, CYFIP2, SENP5, AGAP3, SFMBT2, ZZEF1, PFDN5, CLU, DGKA, GLG1, USP4, RHOT2, SLC4A1AP, U2AF2, ARHGAP9, PHC2, INCENP, FEZ2, CLDN4, KLF13, GHITM, GLYCTK, PPRC1, FAM107B, CLEC4D, CLSTN1, NFKBID, ILK, ARHGAP45, VMP1, DPYSL3, SEC31A, PXN, DHX15, COL1A2, CDC23, TFRC, OSBP, DDX27, HCLS1, POLD3, WDR43, U2AF1L4, DISC1, MAP3K1, ZNF384, MYD88, PI4KA, PSMD11, VPS13B, POMGNT1, SMTN, H2BC26, PNPLA6, IGFBP4, AP1M1, CCDC69, TM4SF1, LRCH4, EXOC6B, ATF6B, ALPL, B2M, EIF2B5, EPS8L2, SPON1, FOLR2, FOXK1, GRK2, H1-0, INTS4, CWC25, SUFU, CLIC5, NAGK, HARS1, SIGLEC10, MAPK8IP3, STIMATE, SNTB2, TALDO1, SON, EGLN3, SGSH, NAPSA, IKBKG, SLCO3A1, NUP62, FUBP1, CSTF3, SRGN, CALHM6, TNFAIP2, COL7A1, WDR26, ZMIZ2, ATG2A, NDFIP1, LAT2, NFKB2, DNAJC7, RAB11A, CCNG1, BRD2, UNKL, DNAJA1, PRPF18, RBM33, DPAGT1, NOP14, CSNK1G2, C1QB, MOB3A, ACSL4, S100A13, SELE, CNOT1, SMARCA4, GLMP, HNRNPA2B1, CXCL14, DAPP1, RHBDF2, EIF4G3, CTSZ, TACC3, IGFBP5, APOC1, VPS52, PLA2G7, IAH1, WAC, FUS, ABHD18, ZMPSTE24, AIMP1, UBE2A, LAMB3, USP15, DNMT1, CIITA, PLCG1, RASGRP2, SOCS1, PPP4R3A, INPP5B, OLR1, SLC44A1, MUC1, ATG16L2, ARFGAP3, JAK2, GPNMB, LYPLAL1, RB1, SOD3, SLC35F5, NDUFB7, ANTXR2, HLX, COL15A1, SLFN11, ACP1, TEPSIN, ARID1B, NEMF, IKZF1, SLC20A1, ADAMTS4, THOC5, EIF3I, PPAN, COL6A3, MCM6, FAM53B, IDS, GRINA, ZGPAT, CCL5, SNRNP70, MACROH2A1, PCM1, PSME4, VIM, TREM1, ZBTB48, MYO15B, PSMB9, NARF, RNASEK, SZT2, PUM2, NHERF1, COPE, FADS3, ECHDC1, CTNND1, EIF4G1, TATDN3, H4C3, PPP6R1, CCT2, OGFR, COMT, RNF216, WDFY4, BTRC, CYP4B1, CD53, PSMA3, RC3H2, ABI3BP, IRAK1, ASPSCR1, CRBN, CRISPLD2, AKR1A1, APOL6, CTSS, NUCKS1, STK4, SQOR, GTF3C1, VBP1, RAB5C, DENND4C, OASL, MS4A7, SLC38A1, MROH1, SPAG7, RSAD2, WIPF1, DAB2, UQCRQ, PSD4, PPP1R12A, SMC1A, ARHGEF3, AHNAK, SH3BP5, PYGB, BMP1, ATG7, IDH3G, SENP6, CHKB, RASSF1, MX1, IL2RG, PHF20L1, NNMT, CASP8, TCOF1, CRK, SELENOF, LIME1, SH3BP1, EPCAM, ABCA1, TMEM37, SCGB3A2, TIA1, SNRPD1, ATF2, IFNAR1, SLC34A2, PTPRC, RELB, ARHGAP15, PICALM, RSRC1, CSF1R, PRDM2, MTSS1, EIF2AK2, ODC1, C1orf116, LRRC59, PRKCB, MPHOSPH9, TCF25, DDX17, SELENOO, CDC5L, RABGEF1, TANK, ZNF740, NUDT21, PTAFR, HUWE1, PEG10, PKN2, DNAJB11, FPR2, MTG1, APH1A, SLC25A37, MRTFA, TGFBI, CD58, NFATC2, KIFC1, KMT2D, ADAMTSL4, LMO3, ATG4B, SPATA13, BEX3, SS18, RAVER1, SDC3, UBE4A, UBE3C, C1R, CLIC4, NT5C2, NUP42, STAG1, BCAM, PCBP1, JCHAIN, CAMTA2, NDUFA6, IKBKB, TMIGD3, ACIN1, WIPI1, STRN4, SPARCL1, MTMR3, APH1B, ZNF280D, CYBA, PIK3IP1, NSMCE2, RABGGTB, IGHMBP2, POLR2A, CCL19, GNL3, TPCN2, TNK2, DCP1A, ALG13, UBA7, TBC1D1, DBNL, ZC3H3, COL3A1, KCNAB2, LEPROT, THBS1, POLR3E, GPX3, POR, DGLUCY, IDO1, SPATA20, TMEM126B, FBLN1, TBC1D10C, FLOT2, PPP1R10, SUSD2, SRSF1, RTRAF, PIEZO1, PYURF, LMO7, WNK1, SF3B2, CD44, PFKP, MAP3K2, RNASE1, CCL17, PRDX4, NDST2, ALG11, ANKRD1, CORO1C, ATF5, SPINT2, CYP27A1, PSMG2, RAD54L2, OGT, MOB1B, MGP, EMC10, SMARCA2, SPTLC1, CFD, AQP4, ARL6IP4, GNL1, TBXAS1, STXBP5, MT1E, TIMP3, S100A8, SFXN1, BRPF3, DYNC1H1, CD5, ATF6, DHCR24, QKI, TRIB2, IFI6, RAB5IF, STAT2, NUPR1, PAPOLA, ZNF598, ATP2A3, FNBP1, CD274, PTMS, NUCB2, KPNA4, IL6, PML, GRAMD1A, TMEM109, RCSD1, PXK, ATP9B, PNRC1, GPATCH2L, CCNDBP1, CCDC88C, CAPZB, FKBP8, THOC7, RPF1, C11orf58, ID1, SLC2A4RG, SEPTIN6, NRP1, VSIG4, BCLAF1, HOPX, SRRM2, POLR2B, AQP9, PPP1R15A, CD40, CTSC, HAGHL, ASCC3, DOCK9, COLEC12, SNAP23, SF3B1, PGS1, IGBP1, ERH, SFTPD, GCA, SPTBN1, SNU13, ZNF451, ADAM19, TTLL3, OSTF1, ME1, ARPC5, LRP10, S100A9, LIMD2, SPN, CDK17, PREP, TNFRSF10B, ILF3, TRIM22, NFKBIA, CTSD, SPTAN1, EEF1E1, GNB1, MAX, GNPTG, GREM1, SLC43A2, PPM1M, STAT3, ST14, SLC2A3, SRSF5, PSMD1, DLD, NENF, ATG2B, CCDC88B, LMAN2, NUP188, C3AR1, HSPA1B, CASC3, MARK3, JAK3, SKAP1, EZH2, SMIM26, DNTTIP2, METTL22, LDB1, LGALS1, SH3KBP1, BLVRB, GRIPAP1, PLXNB2, CORO1A, SLPI, MAPRE3, BICRA, KLF6, PSMB7, RIOK2, FERMT3, TRIM47, IL7R, TRNT1, ACP2, CYTH1, NISCH, AKAP8L, LTBP2, CLPTM1L, DEF6, PAFAH1B2, LY96, SF1, MAVS, CEBPZOS, SF3B5, GPI, TARS1, MAN1A1, FGFR1, DIAPH2, PPP1R3E, POLK, CHURC1, INF2, IL3RA, ARHGAP4, HMGN4, SBNO2, FOXN2, ANO8, ITPR2, UBE2B, DNAAF9, SEPTIN11, NADK, ACAA1, CPNE3, BID, FMNL3, ARSA, MOV10, GADD45A, DHPS, RAF1, IDH3B, KAT6A, NFATC1, ADAMTS2, UNC50, DOCK11, CCNI, EIF6, SENP3, MUS81, WFS1, ACCS, GAPVD1, COL1A1, GART, CCDC167, PES1, PDK1, CCAR1, ANAPC5, H6PD, TMBIM6, ADIRF, SEC61G, GPRC5A, SART3, RILP, ZBTB11, MDFI, LPIN1, GJA5, AHCYL1, TMEM176B, MZF1, NLRP1, RAB7A, DDX21, SEH1L, CCL13, CLEC2D, RNF187, CTSL, SIPA1, DARS1, ISCU, SLK, MGAT1, TCERG1, XRCC1, LMNA, C1orf122, WAPL, APLP2, ABCF1, BGN, STK10, PLAUR, HAPSTR1, TNFRSF6B, TMX3, VAMP5, MAD1L1, HGS, PYCR2, WARS1, PTPN23, NPC1, DNASE2, COL5A1, GATAD2A, H1-3, ITGB1, EDF1, ITK, CSDE1, KSR1, REEP5, UQCC1, C2orf68, LMAN1, TMEM259, GTF2F2, ERCC5, PSAP, HLA-DQA1, ATP6V0D1, KRT7, RALGDS, ITGA4, RABEP1, DNM2, CPT1B, TMEM167B, UBD, AGFG1, SPECC1L, STAU2, OST4, WAS, EFNA1, NABP1, EXOC4, H2BC5, BNIP3L, NFATC3, SKIC3, AAAS, GANAB, CRYZL1, PMP22, MYADM, ARHGDIB, MDM4, MED24, DDB1, TRPS1, NPLOC4, GAK, CBFB, A2M, AGER, IFNGR2, MILR1, OSGEP, EPHX1, FMNL1, RBM14, FIP1L1, PPM1K, APOC2, DPYD, SEL1L, ELAVL1, POLD1, TAF10, IL21R, SLC75A1, EXOSC10

Column: 13059_2023_3080_MOESM10_ESM.xlsx-cluster2-Unnamed_1
Genes (1696): OSGEP, CMTM6, C2orf68, JAK3, WBP2, FLOT1, RIPOR1, MDM4, WDR75, CNTRL, PIK3CD, SPAG5, SOD3, ATP5PF, FOXK1, APOL6, XRN1, RRM2, POLR2H, TMEM126B, CRK, INF2, AP5B1, ANKRD13A, NAGK, CYP27A1, TMEM106A, CFAP298, FBXW7, CIAO2A, TBC1D10C, USP24, METTL22, NHERF1, PML, CDK17, CXCL11, PPP1R15B, AGAP3, ATXN7, TRPV2, RELB, B2M, ARFGAP1, GCN1, SETX, PRDX3, CAD, RNF216, BNIP3L, H2BC26, GIMAP8, IGHMBP2, FAM107B, PPP1R15A, CHURC1, SPATS2, NSMCE2, KCTD17, DISC1, MYO15B, PGP, NR5A2, SLIT3, CTSD, H2BC15, WNK1, TIMP1, IFI35, IKBIP, UBXN6, PDIA6, FCER1G, SMARCA2, EBI3, LGALS1, FNBP1, TRIB2, TAF15, MRC1, LRRC40, NAA60, RARRES1, REL, ARFRP1, STARD7, ARID1B, COL6A3, C3AR1, TCIRG1, CAB39, XPO5, RNF10, CENPT, CAVIN1, ITPR3, SUPT4H1, BPTF, SLC10A7, SLC1A3, FNBP4, EVI2A, CBX5, PCNA, CA1, XPNPEP1, ATG7, TPX2, SYT11, CUL9, IFI30, UBE2B, AQR, SGSH, TACC3, OST4, LYVE1, ENPP4, LPP, SLC35F2, PPP3CB, SH3BGRL, EIF4A3, NUB1, PIR, ST6GALNAC6, CLEC4A, PCNT, TNFRSF6B, PHAF1, SLC20A1, EHD2, RALGDS, JKAMP, PTPN6, AIF1, SFT2D2, EFHD2, CBLN3, COTL1, ZNF335, PDPN, SRBD1, SMNDC1, SF3B5, ADA2, SP100, SERPINA1, PHC3, HMGB1, ADAM19, CDC25B, PRPF6, ADAM10, ENGASE, SELENOF, IPO5, TNFRSF10B, ILK, DNAJC10, ARID4A, ZNF276, CCDC88C, SEPTIN2, MYL12A, ESYT2, PRKCD, KMT2D, P4HB, COG1, TP53INP1, ALG11, KMT2A, ZNRD2, DLG1, GNL3, WDR26, GTPBP2, TIA1, CHD2, SPTAN1, IFI6, SPP1, RABGEF1, ATP11B, NFATC3, ANKRD17, SNAPC3, S100A13, COPS6, SOD2, TBC1D2B, ANKHD1, TCIM, SLC30A1, ESAM, CD69, PCNX3, TCF25, SSR2, LEPROT, VPS16, FGF7, GPR171, PCK2, CHIC2, EIF4G2, WFDC2, SMAD6, CASP2, PTPRE, RNF31, RABGGTB, PLVAP, DYRK1A, STX16, MYO1B, MXD1, CDC23, OGT, CSTF3, S100A6, TNXB, ARPC5, SNAI2, IKZF1, RNF169, SGSM3, SKAP1, TGFB1, HLA-DPA1, SLAMF7, CORO1A, MAPK1IP1L, NAA20, IDH2, ABCA2, PES1, DPAGT1, ATF6B, ADAMTS9, TRIM14, GTF2H4, CFD, PCBP1, NRAS, ROCK1, BLTP2, MPP1, HNMT, PRKDC, TNRC6B, TCEAL8, MYO1F, TIMP2, HMG20B, PSMD7, ATP13A3, UBE4A, CEBPZOS, FBXO33, PAGR1, NAIP, PDSS1, FANCD2, KLF6, MROH1, TNC, DCP1A, PLEK, RGCC, GPRC5A, ARHGAP25, SRP72, ZNF101, UPF2, PRELP, ORMDL1, ZNF432, ZZEF1, S100A8, VTI1A, PABPC1L, MUC1, DNM1L, CNOT7, H1-5, CCNK, CDV3, SRSF7, CYP27B1, TRIM8, ZBP1, RICTOR, TGOLN2, NFKBID, POLR3E, FYB1, SRSF11, DNAJA2, DYNLL2, LCP2, RBM22, MZF1, SLC40A1, H2AC21, IL7R, PRMT7, IGFLR1, THOC7, ACSF3, SELE, NUCLEOLIN, NEMF, ELAVL1, VPS8, ETHE1, IFT20, GRK2, LGALS8, CLU, CD274, PYURF, THOP1, FERMT3, FGD2, CSTF1, OGDH, WAC, TMEM65, ZNF397, DPYD, LAMC1, SPAG7, FAM53B, DYNC1H1, AP3B1, UGP2, CCDC167, TUBA1B, SELL, PLTP, COMMD10, GPX3, ASXL1, SETDB1, CFI, CDK16, COL7A1, ARHGEF3, TRAF4, JCHAIN, SENP5, STAG1, UBE2Z, PRPF38B, ITPR2, WDR37, CPM, MICAL3, MECP2, EIF5, MRTFA, CBFB, CTSH, SH3BP5, COL15A1, CHCHD7, SNCA, NDST2, APLP2, PSME4, RAI14, ENAH, GIMAP7, TNK2, PET100, PTBP2, NDUFV1, IRAK1, ASCC3, RNF19A, RNASE1, POLR2K, HAGH, SS18, VPS53, MDH2, CFLAR, PI4KA, H1-10, SNAP23, DPYSL3, OXCT1, MARCHF7, CBLB, CCDC88B, CLK1, IGBP1, SPNS2, PPP1CB, ALDH1L2, PAPOLA, OSTF1, RPIA, SOS2, MAP3K2, CLINT1, SH3KBP1, ATP9B, BCL2L11, GNAI3, DYNC1LI1, GMPS, BMP2K, GET1, NUP62, SLC50A1, CIITA, TEPSIN, RHOB, RNASEK, LDB1, ARSA, EVI5, RTF2, SLC4A1, MFGE8, WAS, TNFRSF1B, ANAPC5, ZNF384, IKBKG, MT1E, FUS, REXO1, JAK1, ABCD4, CINP, DHX15, NMT1, NOP2, PPP2R3C, SNX3, QKI, CPNE3, PAFAH1B2, AFF1, FKBP15, PRIM2, CXorf38, BEX3, GCLM, ARMH1, CD96, SPTLC2, HK1, RAB11A, PPP1R3E, CCL17, MYO5A, JTB, NPLOC4, EPS15, BAX, ITCH, CWF19L1, PPP1R14A, PPP1CA, PTPN23, HEXD, RBM19, SMG9, IFITM2, G6PD, SFTA2, LAIR1, SPARCL1, ADSS2, ORC6, RNF207, KCNAB2, DNAJA1, AAAS, GPX8, STXBP5, TPP2, PRKAR2A, OSBP, RFT1, LXN, CD46, HLA-E, PIEZO1, CYBC1, CTTN, ATG4B, H2BC5, AGER, PHACTR4, ADD1, ERCC3, MARK3, USP15, EIF4G3, RSU1, PRSS23, SMIM26, SLU7, IL6, BID, ANXA7, SLK, ASPSCR1, DEPDC5, HLA-DRB5, CCT2, COLGALT1, COMMD3, U2AF1L4, DHDDS, APH1B, MAT2A, AGFG1, MMRN1, SMC4, AHR, ACTR3, NAPG, SLC34A2, UTP3, PXK, TMX3, CENPX, PDGFRA, BRD4, VPS13B, VIM, TRMU, H2BC3, HIPK1, KMT2C, CRKL, TANGO2, ZNF318, VPS4A, BSG, CHKB, TRA2A, TAPBP, PPRC1, PLCG1, ELMO2, TMEM181, ZNF710, ODC1, HLA-DMA, NELFE, CD44, NFATC1, VPS45, CHMP4A, CCNDBP1, ARHGAP9, GOLGB1, CCPG1, TGM2, KAT6A, GPATCH2L, MAPK1, ENTPD1, PNN, RTRAF, H6PD, ARPC4, MXRA8, ATF3, ANTXR2, ACOT7, RARRES2, MMP9, LMAN2, EID1, PHYKPL, EGLN3, BCLAF1, DKK3, F13A1, FMNL2, FMNL1, CSF2RB, PSMA1, ACAA1, UFD1, GLRX, CD52, HSP90B1, HDAC8, BAG6, AEBP1, HAPSTR1, MT1G, DNM2, PRNP, ATP6V1D, A2M, HGS, SF3B1, LPGAT1, PRPF8, NKD2, ZMIZ2, CPT1B, SMC1A, CALHM6, JUNB, NSD2, CLSTN1, GMPPA, DNAJC7, VPS35, NBAS, TRMT11, ADAMTSL2, XPO6, SEC61G, C3, NOSIP, MAD1L1, PREB, PTK7, H1-3, HINFP, NISCH, NLRC5, HRH2, CSNK1G2, MCM5, RRN3, RPF1, RGS1, IARS2, XPO1, LAT2, SIN3B, SREBF2, CPNE1, FCHO2, NFX1, CD163, TRIM22, PSMA5, ZC3H15, ANO8, PSMB9, HNRNPU, PDGFRB, MAPK8IP3, CCL14, ZNF586, GUCD1, CCAR1, ZBTB48, UBQLN2, LEPROTL1, APOE, BRD2, GZMA, GNAI2, ANXA6, ITGA4, HSPB6, LARP1, C1QB, MIF, RASA2, PFDN6, CLN3, RIPOR2, CIRBP, INO80B, FAM20A, PKN2, SGK1, CHI3L1, RC3H2, ID1, RHOT2, CAMKMT, VCP, SNRPD1, EEF1E1, RASSF4, PDCD6IP, ZDHHC8, CYLD, VPS29, SLC8B1, TFRC, ANKLE2, C1R, NUSAP1, TCF21, ZNF544, PICALM, TNKS, JAG1, UBE3C, SIK2, GATAD1, NCBP1, CSNK1D, ALG5, SF1, GMPPB, ARHGEF1, PCDH17, SART3, SF3B3, RASSF2, ADAM9, PSMD1, PLK3, ARPC5L, SLC2A3, BMP1, MS4A4A, TCP1, BIRC3, PSMC4, USP14, ZFYVE26, STK17B, BAZ1B, SEH1L, NUCKS1, ORMDL3, SCPEP1, LMAN1, NOP58, SIDT2, APBA2, MXD4, SLC31A2, NOP14, PTPN4, EIF2AK1, RSL1D1, ZNF598, RRP36, SIGIRR, GREM1, SRSF2, DDX5, TSC22D3, COX15, CLK3, LCK, SLFN11, ITGAX, TCF4, DCAF8, BRPF3, HLA-DMB, ACCS, BACC1, TXNL1, GAK, ZKSCAN1, SPG7, DCAF12, ZMPSTE24, CEP128, FBXO9, KIFC1, AQP1, RPN2, ZNF451, ABI3BP, GRAMD1A, SPATA13, ST6GAL1, CRYZL1, SGPL1, FRYL, ARAP1, WARS1, WDFY4, PPP1R12A, HM13, FH, GIT2, BLTP3A, KMT2B, HLA-DRA, DOCK9, BCS1L, NARF, PABIR2, COL1A1, YWHAH, ATP5MC3, MCTP1, ZNF638, ATP5F1D, TM4SF1, ATP2A2, CLASRP, IKBKB, PI15, UNK, GRHPR, DGKQ, DDB1, CHD4, PDLIM3, CASP6, NAPA, SFPQ, EIF3L, ATG16L2, DCTN2, INMT, CSNK2B, TMEM165, CNOT3, SUSD2, COPS5, RASSF1, EVL, MT2A, PSMB8, CXCL13, FGD3, MAPKAPK2, LRPAP1, LILRB2, IL3RA, TM6SF1, PITPNM2, TNFAIP8, IFFO1, SDCCAG8, ANGPT2, GNL1, UCHL3, PRKRIP1, DGLUCY, JAK2, DMXL2, DNAJB14, PTAFR, RAB1A, STAT3, RRAGA, GNB1, LMNA, SSRP1, SRP54, GHITM, STAG2, MOB1B, CEBPD, PSMB7, STK4, RRM1, GLB1, MKLN1, ATP6V1A, MACROH2A1, AHNAK, PPAN, SQOR, COQ10B, TBC1D22A, EZH2, SERINC5, SLAMF8, SPTBN1, FIS1, NUPR1, SFMBT2, ACAT1, SH3TC1, PCM1, KLHDC2, PCLAF, PPP3R1, PRKCH, TAB2, UNC13D, EOGT, CCDC102B, SEPTIN6, USF1, SKIC2, TMEM259, DAXX, ANKZF1, MACF1, PCED1A, DAPP1, SNX10, MICAL1, MCM7, HILPDA, BCAP29, SERPINE1, CELF1, JMJD6, SENP3, EXOC6B, ANXA11, YIF1B, MAST3, IDH3B, DNAJC17, TEK, ADCY4, TRANK1, TBC1D5, SOCS1, RGS19, VPS13C, DDX3X, SEC24D, NDUFA10, ISCU, TCEAL9, NELFCD, ANPEP, DAZAP1, SRSF1, BRD3, CELF2, RHBDF2, INCENP, CLEC2D, ZNF692, SZT2, PFDN1, VPS52, SON, WDR27, SIRAL2, CLEC3B, RTCB, GADD45A, ABCF1, GRINA, PTMS, IL33, HSPA4, TATDN3, BCL2A1, ITSN2, LUC7L2, INPP5B, ARFGAP2, OGFR, HLA-DOA, SUFU, SMG6, CDK6, PPM1M, TOR3A, CD81, AHI1, CYFIP2, ARHGAP15, U2AF2, CCND3, SMAP2, H2AJ, PTMA, PLSCR3, CD3E, ELOVL5, SYNPO, ATF2, ITGAL, HOPX, CWC25, SMC3, KSR1, PHC2, ZC3H7B, STING1, RASAL3, BICRA, PDCD5, POGLUT1, POGK, SH3BP2, CLIP4, ARHGEF10L, TECPR1, FANCI, ZNF512B, ATG2B, GLG1, ACAP2, SATB1, HMBS, ARRDC3, TAF10, SYNRG, CCT3, PLEKHA7, TELO2, EIF6, MT1X, DGAT1, FGR, CTSS, LAMA4, ADIRF, METTL3, USP32, RBM33, TSPO, AP3D1, FER, MCM6, NPM3, STAT1, PSMA2, UHMK1, LONP1, PTPRC, SLC38A2, H2AZ2, CD164, TEFM, SEC31A, FOXN2, CCL5, ZNF385D, RAB43, XAF1, GZMB, LIMD2, C11orf58, IDO1, TARS1, GCA, SUN2, SLC43A3, PLEKHM2, CASP8, GNA14, SLC25A37, SPECC1L, RENBP, SRRT, LBH, SLC39A14, TMBIM6, HNRNPA2B1, TPM1, PYCR2, GART, FLOT2, IL2RG, PDCD11, PFKP, NCK1, PPP2R2D, SUSD6, XRN2, MAP3K8, PFDN2, ATM, NPEPL1, RBM14, ZNF281, LTA, MCAM, ABCA1, HNRNPUL1, NPC2, CTNNB1, APBB3, SFSWAP, CXCL8, ARRB1, HBP1, ATF7, NDUFV3, SF3B2, CDK5RAP2, SNTB2, RAD54L2, FXYD5, CTNNA1, UBR2, SEL1L, GSK3B, SELENOO, ATP5ME, GABBR1, BCAM, HYAL2, VWF, RGS16, GBP5, CAPG, WDR43, NUCB2, ID3, DHX29, CYB5R4, LIMS1, NADK, GGNBP2, STX8, TXN2, RSRC1, TRAPPC1, COL6A1, WIPI1, RNF213, ALDH1A3, NOL12, NME1, NLGN2, MCM3, NAGA, ANKRD44, NUFIP2, NAPSA, H2AC13, KIF5B, ATG16L1, SPN, ANKRD11, ZNF24, ATP6V1B2, SLIRP, ME1, CASP4, PPP6R2, UBE2A, LPXN, TMBIM4, MAPRE2, QTRT1, C7, DBNL, SFTPC, BTAF1, PFKFB3, PYGB, FILIP1L, PITPNM1, SAMHD1, ZMYM2, TCF20, EHBP1L1, LY6E, SFTPD, TBXAS1, ARHGAP4, UNKL, SETD5, GPS1, TRNT1, FKBP5, COPB1, MFAP4, RILP, RBM25, PSMF1, ZNF267, ACP1, TERF2, DESI1, TCERG1, ACOX3, VMP1, RAB10, URM1, ZNF740, HIF1A, LAYN, ADAMTS2, ATP6V0A1, SEPTIN1, PIK3IP1, KPNA4, ACSL4, AP1M1, PSTPIP1, HSP90AA1, LYZ, S100A9, XRCC1, ARFIP2, OCIAD1, HS2ST1, PRDM1, ZFYVE27, NCOA3, ARPC1B, SLAMF1, PPP1R10, CARHSP1, MLLT6, HNRNPUL2, NDEL1, SNU13, CEP120, GIGYF2, PDK1, TLR2, ANKRD10, RAB7A, TNFAIP2, SEMA4D, TUT4, DOCK11, TMED10, H2AC11, ISG15, CRLS1, COG4, TCOF1, ISY1, HNRNPD, DNAJB11, PRC1, PRDM2, USP4, NOM1, E2F4, PSD4, COG7, ZMAT2, NR3C1, PSMB10, SDR39U1, NQO1, ANKRD13D, SH3GLB1, SPPL2A, STIM1, VARS1, LTB, TAB1, JPT1, TRIM47, PISD, CNTROB, FCGR2B, CCDC93, APBB1IP, ZNF800, ENC1, ZNF280D, SLC43A2, FIP1L1, DNTTIP2, PACC1, PPP2R5B, APEH, ACKR1, IGFBP4, RBM5, PSMG1, LIMK2, CD84, NUP188, RCC1L, RNF168, ENTPD4, CYTH1, SMC5, SEC61A1, DLD, NOP10, IL21R, SPTLC1, GLYCTK, NDUFA6, UNC50, TRAF3IP3, CAPZB, NUDT21, CCL21, THOC5, UBQLN1, DNMT1, GFM1, CXCL3, ASCC2, SPARC, AKAP8L, UBD, INTS4, DENND4C, SUPT5H, SBNO2, CXCL10, GLS, IRF4, TAP1, LAMP2, CYBA, KHDRBS1, KRT7, UQCR11, TNS3, PMF1, APOBEC3G, STK10, WDR3, UPP1, TBC1D15, ECSCR, UBE2D2, DOCK2, UBA7, CD74, PPP2R2A, NXF1, SRSF5, HCFC1, CD40, STAB1, PLEKHB2, CTSA, IDH3G, RAB5IF, ADPGK, COX6C, BGN, IER3, NSF, MNDA, TUBG2, DIMT1, NPC1, GRIPAP1, EEF2, NANS, STX4, C18orf32, TAP2, LRCH4, SFXN1, NAPRT, STOM, IFNAR2, ABRACL, PRR13, LARP7, SYMPK, OAZ1, WIPF1, POLR1D, PFDN5, STAT6, DEF6, RIOX2, ZNF675, DHX36, DNAAF9, TBC1D10A, PNPLA6, CLEC7A, CCL19, COL3A1, POLDIP3, KIF21B, ITGAM, SUGP2, MED15, H1-0, STK39, ZC3HAV1, TYK2, VEGFA, CLCN7, DCAF15, TANK, ELMOD2, SMARCA4, ZNF621, CNTNAP1, TRIM44, MAN2B1, CCL13, ALYREF, LRBA, NRP1, INVS, EIF3I, PGPEP1, AP1G2, PHF11, TBX2, NOP56, EIF2B5, SENP6, MKNK1, SLC30A7, PHKG2, ALG13, GTF2I, ATP2A3, PCOLCE, RPRD1B, BTNL9, CLASP1, MVP, NUP43, NT5C2, SYNGAP1, PGRMC2, TXLNA, CRBN, HSPA9, ACIN1, DEPP1, PAPSS2, LCP1, MFAP3, PPM1G, ARF4, CDC123, PLA2G7, CARM1, DUSP2, SNX20, H4C3, PRKCB, ACADVL, FNDC3B, CHMP7, KCTD10, DHX8, LPIN1, GBP1, INTS11, CAPN2, CNOT6L, DDX19A, ARHGAP45, PRPF40A, DENND4B, UBLCP1, WDR1, PIGO, PFKL, SACM1L, NIN, CDK5RAP1, TMEM50A, NNMT, DENND3, ARFGAP3, TRIP10, PHRF1, SNX14, GPATCH2, YWHAG, NARS1, NOL7, SPI1, PPP2R5E, INPP4A, ICAM1, RBM42, MED28, ADGRL4, ECPAS, MON2, TBC1D1, PSMA3, KLC1, RMP64, NCOR1, STK36, ARL6IP4, GPC3, COPE, ABCA7, LIME1, KDM2B, ATP13A1, POLA2, AKAP9, INTS8, TIMM10, PPP6R1, RASGRP2, POLR2B, MNAT1, STXBP3, PROCR, C1QA, CXCL9, AKIRIN1, WAPL, PPP4R3A, TNFRSF4, SH3BP1, GTF2F2, RBM38, TRUB2, DENND2D, DDX39A, RAF1, CAMTA2, CYBB, VPS35L, RNF141, STK3, ATP6V1C1, HUWE1, CTSB, FIBP, ZNF195, STK38L, NFKB2, BRD1, FHIP2B, FUBP1, CD58, CUL1, PYGL, PITRM1, PI4K2B, XBP1, RUVBL2, DGKA, METTL17, ITFG1, RIOK3, KDM3B, TMCO1, SLC75A1, YARS1, SLC39A11, TRPS1, GFUS, TPM2, FBXO7, SYK, NABP1, SCFD1, MOB3A, CCR7, VAMP3, GANAB, MTHFD1, HLA-DQA1, MKI67, ZNF394, ECH1, NFAM1, FMNL3, MYOF, MED6, CYTH4, EIF2AK2, THBS1, CHMP2B, ALOX5, MAPK14, KRI1, PSTPIP2, BCKDK, CLIC4, PACS2, SLFN5, SNRNP70, PXN, PMP22, GLUL, NDUFAB1, WASHC4, ZMYND8, UBXN4, DHPS, LTA4H, LAMA2, SFTPB, IFI16, AAK1, COQ9, APEX1, RBX1, IL2RA, PRCP, FPR2, COX5A, PPID, EDC4, RB1, BNIP2, ASB3, NICOL1, HCLS1, IL1R1, TNIK, MYH9, NDUFB7, HECTD1, GMIP, DLG4, SNX2, TOR1A, EXOSC10, STRADA, THBS3, FAM50A, CNBP, IRF1, PPIB, SNRPA, ZBTB11, GRB2, COL1A2, PPIG, MINK1, TMC8, KDM2A, APOC1, SNX13, CDYL2, UNC93B1, STAT4, RABEP1, FEZ2, CLDND1, GSTP1, DROSHA, CREG1, COPS7B, GSTK1, TMED3, BLVRA, TNPO3, FBLN1, PDS5B, RUFY2, PSENEN, MILR1, DDX3Y, BAZ2A, DDX1, PICK1, STAT2, RBM12, RNF187, ERCC5, SRRM2, PDCD1LG2, TRAF1, SGMS1, ACBD6, NFKBIA, DDX17, MLKL, SAFB2, MYL9, PGS1, ACAP1, GOLGA1, ATF6, DIAPH2, SEPTIN11, MYO1G, ALCAM, AFF4, DDX27, CDC5L, LMO7, ADGRL2, FOXP1, CAMK2D, MLST8, PSMD6, YME1L1, SEC24C, PUM2, SLA, ZRANB2, FLT3LG, POLR2A, CCNL1, MCOLN1, ERH, SIRPG, SLC33A1
